Paper: PMC9032684
Source: Rummagene, which extracts columns of genes from supplementary tables. Genes are given as human symbols even where the study used another organism, and not in the table's order.

Column: cells-11-01269.nxml--Gene
Caption: #204243 was used, following the manufacturer’s instructions. Primers used for RT-qPCR are listed in **Table 1**  Primers used for RT-qPCRGAPDHNESTINSOX2PAX6THMAP2RHOT1RHOT2
Genes (7): MAP2 SOX2 GAPDH RHOT1 PAX6 RHOT2 TH
